Paper: PMC12691478
Source: Rummagene, which extracts columns of genes from supplementary tables. Genes are given as human symbols even where the study used another organism, and not in the table's order.

Column: cells-14-01875.nxml-Table_A1-Unnamed_0
Genes (9): C3 HPX NEFL TCN1 IL10 GFAP IL18 CD14 CD163
